Paper: PMC8360080
Gene lists read by software from the paper's tables and supplementary files (Rummagene). Names were converted to human gene symbols, whatever the organism studied; row order is not kept.

Column: EJHF-23-983-s001.docx-1-Symbol
Caption: overview of biomarkers and their pathophysiological functions are presented in the online supplementary Figures **S1**  Table S1. Characteristics of cluster 5 and 6.Table S2. Differentially expressed proteins in cluster 1.Table S3. Differentially expressed proteins in cluster 3.Table S4. Differentially expressed proteins in cluster 4.Table S5. Survival for all‐cause mortality and/or hospitalization at 2 years.Table S6. Overview of cluster analysis studies and their findings.Figure S1. Overview of GO biological processes of Olink biomarker proteins.Figure S2. Pie chart depicting the proportion of Olink biomarkers involved in each disease area.Figure S3. Variance explained for the top 10 principle components.Figure S4. NbClust: optimal number of clusters according to indices.Figure S5. Flow chart of cluster analysis  Click here for additional data file
Genes (28): FABP4, TNFRSF1B, IL2RA, RSPO3, TNFRSF6B, LILRB4, CLEC4D, TNFRSF4, GDF15, TNFRSF1A, MUC16, PI3, TNFRSF11A, TNFRSF14, CPB1, CXADR, FGF21, IGFBP1, NCR1, IL18BP, TNFRSF19, FGF23, IGFBP7, PLAUR, CSTB, LAG3, CLEC7A, CD160

Column: EJHF-23-983-s001.docx-2-Symbol
Genes (25): CSTB, CKAP4, TNFRSF6B, CHI3L1, PI3, GDF15, FGF21, CLEC7A, TNFRSF11A, LILRB4, FABP4, NECTIN4, MUC16, TNFRSF1A, NPPB, TNFRSF1B, IGFBP1, FGF23, TFF3, TNFRSF19, TNFRSF14, RSPO3, TNFRSF4, TNFRSF10B, KRT19

Column: EJHF-23-983-s001.docx-3-Symbol
Genes (34): CASP3, NF2, CDKN1A, CXCL1, DECR1, SRC, CD40LG, HCLS1, EGF, PRDX5, ZBTB16, ITGB1BP2, SRPK2, MGMT, IKBKG, SPRY2, SH2B3, STK4, DKK1, HEXIM1, PDGFA, ANGPT1, PDGFB, LYN, DCTN1, PPP1R9B, TXLNA, DAPP1, SCAMP3, FGF2, EIF4G1, CBLIF, PLXNA4, IRAK4
